Paper: PMC4821076
Source: Rummagene, which extracts columns of genes from supplementary tables. Genes are given as human symbols even where the study used another organism, and not in the table's order.

Column: v1.xml-Table_1-Gene_symbols
Genes (6): CYP11B2, HSD3B1, CYP11B1, HSD3B2, CYP17A1, RPL13A

Column: v1.xml-Table_2-Antibody
Genes (5): HSD3B1, CYP17A1, HSD3B2, CYP11B1, CYP11B2
